Paper: PMC4641376
Source: Rummagene, which extracts columns of genes from supplementary tables. Genes are given as human symbols even where the study used another organism, and not in the table's order.

Column: 12864_2015_2188_MOESM11_ESM.xls-R4_1_SPC_down_GSE41762-Devg
Genes (178): HMG20B, LPAR1, HLA-DRB1, SETD1B, PFKM, PREB, EIF4EBP1, DNAJC21, ADAMTS5, MAP3K3, MYH11, DMPK, KBTBD12, INPP1, PFDN6, CD84, HOXB2, HCN1, ZNF286A, TRIM43, VMA12, LETM2, ZNF584, TRIM43B, CSF2RA, PTPRE, ROPN1B, ARMC12, JPH1, TFB1M, SPRYD7, SAXO5, HELB, NDUFS2, MVB12B, ESYT2, BEX5, ZNF354B, ZNF214, TBC1D10A, NR4A3, EED, KCNE1, HR, SEMA3A, OR6K6, TMEM184A, ATF5, VEGFD, SHLD1, ZNF335, SYT1, CPED1, ZBED8, RNF149, HAS2, FILIP1, FSTL4, RAB21, LGI1, EREG, SERPINB4, FLT4, FAM163A, CFAP92, MATR3, LILRA6, OR4M2, ZNF570, SULT1C3, APOA4, TPD52L2, FIGN, LILRB3, KRTAP9-3, AHNAK2, TRMT44, ANKRD54, DEPTOR, ETV3, UBE2G2, INTS4, KMT2E, C1QTNF1, NXPH2, GAST, SUFU, SPOP, CETN3, SPINK14, LIPT2, RPRD1B, TMEM100, HPF1, LDLRAD3, HLA-DRB3, BUD13, BHMT2, PRL, SYTL4, SLC38A7, NFIC, NUDCD1, SIAH3, ROPN1, ASRGL1, ZNF816, LRIG1, DPH3, MOB3C, RNASE7, RORB, PNPLA4, TTC9C, C1QTNF7, PDZD8, RASL11B, SLC2A14, INMT, ZNF157, OR5M10, MLXIP, STON1, NUP58, ABHD12B, CDH12, ADTRP, MEA1, RCSD1, COBLL1, DCAF13, IKZF4, DTYMK, CAVIN3, RASSF10, CMPK1, CSNK1D, SP3, STARD13, EYA3, LIMD2, MTFP1, LMNB1, ATG4A, STAMBPL1, TMEM179B, MRPS5, SRGN, ST3GAL1, BAG4, FAM89B, CDC26, C1orf162, AKNA, EIF4A3, CEP19, BANP, SAA4, NDUFAF1, TNS3, TPK1, STON1-GTF2A1L, HPD, TRIM56, REXO1, EWSR1, CHST2, NRIP3, TTC19, ZNF143, FZD7, LGR5, ITGB1BP1, OR14A2, BCL3, LTF, SEC14L2, GAB3

Column: 12864_2015_2188_MOESM11_ESM.xls-R4_1_SPC_down_GSE38642-Devg
Genes (217): JPT1, LRRTM2, SLC14A2, ULBP1, METRNL, TPMT, ADORA2B, PDE6B, SDC1, SLC39A9, CAVIN3, BOK, DENND2A, TMEM205, OR10C1, BCAP31, MPC1, TRAP1, CD36, NTPCR, JPH1, CACNA1B, KLRC4, REXO1, HYAL4, A4GALT, GUCY2F, ODAD1, SYT1, HNRNPCL1, TXN, GYPA, P2RY11, GPR171, ANXA13, ZNF763, NELFCD, DYNC1I1, CYP39A1, GCH1, CCDC134, OR7D4, PAN2, QDPR, SFXN2, CXorf58, TMEM141, OR5K2, ANKMY1, PLAAT3, PLEKHG3, ANAPC15, INCENP, OR1E1, DPP4, AKT1S1, SACK1G, QRFP, CFHR5, PNN, ITGAX, CYP2F1, LRRC40, MAGT1, TSPO, HERPUD1, AQP4, MRPS28, HOMER1, TRIB1, USP35, MYO1F, XKR9, GPHRB, TSPAN32, KDM4B, CNIH3, EIF4A3, ZNF600, S100A5, SIPA1, SLC38A6, ABCB8, ZNF322, WDR24, SLC6A13, TMEFF2, GFRA3, SHOC1, EPOR, KLF5, ACMSD, IRAG2, IL2RG, CCR1, CRB3, MEIS3, BTN1A1, SEC14L2, EHBP1L1, NDUFAF1, C1orf87, FDFT1, ARID1B, NLRP12, HS3ST3B1, STPG2, AKAP3, CYP3A43, ZKSCAN1, COG7, IFT52, RAB38, BRK1, ABI2, DNASE1, CLCN5, NXPH2, SHISA2, COG3, MTCH2, KCNJ6, FAABTP, MUC13, GUCY1A2, GJA10, SFXN1, FTMT, ABCB7, FAHD2A, AXL, TMBIM6, BICDL2, MXRA7, FGF12, VSIG10L, DYRK4, ARL14, GPR15LG, ERCC4, PCDH17, TMCO1, GPHRA, RNF167, RAB13, MAFF, GRIA3, COMP, BICD2, MBOAT4, PPP2R2B, HTR1D, C5orf15, SLC22A4, TCAIM, CCDC9, HMG20B, CR2, NEB, LRRC8E, LIPC, TNFRSF19, B4GALT2, ZNF816, TTC28, HYAL3, SLC15A5, HLA-DQA1, OR2B6, ANAPC13, CYP27C1, KBTBD12, GLOD5, LRTOMT, SHISA7, PGAM5, PPAN, SRP19, MRPS9, KREMEN1, PDE2A, CLSTN3, RAB5IF, ERG28, OR2G2, DHRS7B, CCN4, TMEM168, TRPV2, OR1A1, PGAP3, PIM1, CENPU, SLC10A7, CCDC88A, PPAN-P2RY11, ZNF384, HMGB3, UCN3, PSMD10, GM2A, FRAT2, ESD, DLX6, UBE2G2, UBR7, MYF6, MBOAT2, STARD10, POLR2G, FIGN, MMP20, GPC6, FAM20A, SLC67A1, SULT2B1, SNRPE

Column: 12864_2015_2188_MOESM12_ESM.xls-R4_1_SPC_up_GSE41762-Devg
Genes (129): KCNG4, H4C13, ASIP, ZNF574, SLC22A8, NMRK2, CHRNA4, PPP4R4, TBCC, CCL17, UBE2C, LRRC47, SPANXN4, H3C15, TRABD2A, GNA11, CASC3, IL6R, KANSL2, FUOM, TRIM14, DLGAP1, KIR2DL5B, DRGX, MRGPRG, GLTPD2, ORMDL3, KCTD4, ENO4, RAPSN, L3HYPDH, OR5P2, COMMD2, HBG2, FSCB, GNPTG, SDHAF4, TNFRSF6B, DEFB132, WRNIP1, TLR6, RPS25, CHST12, ZNF641, FKBPL, SYTL2, GIMAP1, ZCCHC12, PPP1R11, TTLL9, POLR1D, CNIH1, LYPD4, DPAGT1, RALBP1, CDK5RAP2, ELF5, OR7A5, DDAH1, ZZEF1, TTLL13, IRF4, ZNF852, CRYBA4, H3C13, BHMT, CPT1C, OR2F1, CCNB2, SARDH, XYLB, SLC17A9, RWDD1, SPATA19, RTEL1, FOXD3, PLCB2, PGS1, HAAO, FREM1, GRK2, PLK1, PDC, DUSP1, TACR1, HBG1, H4C1, OR3A2, CEP95, PGPEP1, TMEM91, NOS1AP, TSSK1B, DBNDD2, PLA2G3, POU3F4, CKAP2L, RRAGA, PLA2G12B, GGH, PI4K2A, CDKN2C, TNK2, DCAF4L2, SLC10A1, C1orf216, CCS, ROPN1L, DEAF1, GFPT1, MAGEA8, OR13J1, ACTRT2, TRDN, TEX38, ADM, BRIP1, IGDCC4, MT1E, H3C14, RPL17, PTTG1, CBX6, VN1R3, HPSE2, GALNS, MAB21L1, CEACAM5, MRI1

Column: 12864_2015_2188_MOESM12_ESM.xls-R4_1_SPC_up_GSE38642-Devg
Genes (355): SCTR, COL8A1, PSMD4, SMYD4, PTH2, IMMT, CDCA8, CEP95, UHRF2, RALBP1, UBD, PNRC1, TMSB4Y, TAB1, B3GALT1, GH2, FGD1, PLCB2, FCN3, ADAMTS8, CXCL1, GABBR1, PACSIN2, TUBA3C, GGT1, TOP2B, MEIOB, H2AC7, NFIB, FSIP1, ISLR2, ANK3, BBLN, VSIG4, AGPS, MRM1, RB1CC1, ADPRH, VEPH1, CXCL6, PRLHR, PRAME, PSMD3, HOXD8, DRC11, SSRP1, ATOH1, B3GNT8, PTGFR, EYS, NCAN, NOX1, WNT2, RANBP10, FNBP1, AMN, MPV17L2, SWT1, BLOC1S3, PHAX, FAM184A, ZDHHC13, KLHL38, CHRFAM7A, NAA11, WNT6, PGS1, SUDS3, CCDC18, FGL1, TLCD3B, DBT, GJA8, HTR3E, ZNF718, SOD2, WDR59, DNAH11, OR52N4, TRPM8, CD1C, POLH, DBN1, ZAR1L, RBP3, TGFBR1, DENND2D, KYAT3, ARHGAP18, FAM187B, PAK4, GPC4, IL13, ITLN2, KIFC2, NFIA, ZNF491, FRMPD1, FBXO24, BPIFB2, SLC67A2, ZNF77, SERPINA7, ORMDL3, SPMIP2, RRP36, LBP, OR8D1, ZNF79, KRT2, KNG1, H2BC18, MAGEC2, MESD, TRABD2A, TTF2, C5orf24, GGTLC1, ERBIN, UBE2O, EML4, DYNLT2, KRTAP6-2, HABP2, TAS2R31, TMCO5A, TEKT1, FIGNL1, KCTD19, H4C2, GRIN1, SEZ6, ASB13, FNBP1L, PKHD1, NIBAN1, MECOM, CLMN, FNDC7, PIK3AP1, WIPI2, RNASE9, KRTAP17-1, TSPYL6, NWD2, SPX, SYNJ2BP, PARP14, TMEM87B, STEAP1, IGSF3, ABHD2, TRIM39, PDGFA, NNMT, OR12D3, H3C15, OR51I2, NLRP13, NELFA, HNRNPR, MSC, CETP, DSC2, NCOA7, GGTLC3, FRAS1, CACNG1, GPATCH11, FAHD1, NOG, ASIC3, MS4A12, CRAT, IL19, SPINK9, KIF13B, SPATA31G1, RWDD1, NELL1, FZD6, PSTPIP2, TMOD3, MEPE, SPATA32, ZNF324, CIMIP5, CGNL1, CTSH, TTBK1, GCA, PIWIL1, FREM1, H3C13, RP1, CYREN, GPATCH2, HOATZ, FKBP4, APOBEC3H, SPEG, NIPAL2, H3C4, CLCA1, MOBP, ARSI, STX2, CDYL, TRANK1, ZNF500, SOST, IFNG, ERCC6L, GBP7, SNRPD3, OR51L1, RIPK3, UNG, NKAPD1, DR1, PLK1, H4C3, SNX8, RC3H1, POM121L2, CDC25B, ZNF606, RXRB, USP28, COPS7B, REG3A, ABCA7, SPIRE2, LDLRAD1, HS3ST3A1, SMO, C6orf136, PAN3, SIN3A, ZNF595, DOK4, SP110, IGFL2, PIN4, HELLS, ARMC7, TAS2R14, PTGDR, BNIP2, TNPO2, RFPL4A, MRGPRG, SDC4, WASHC4, KLK5, ACTRT1, IL17F, THADA, NOX3, LGALS2, MAGEC1, ATXN3, RPP21, SGK1, H3C14, LYPD4, CD19, SIRT3, PTGDR2, PIP, SPAG17, NTM, HELT, PLXNB2, IRF1, SLC4A5, LYSMD1, NOTCH2, MZT2A, MAB21L3, RAB5C, METTL24, GSTM1, OR10G9, OR13C2, C2orf78, FXR2, IHO1, STATH, POU2F1, SIVA1, B9D2, TDG, MS4A13, TEC, SHROOM1, CDC42EP1, SLC7A3, SERPINA3, TRIM3, EIF1AD, FIMP1, TP53RK, TRIM39-RPP21, H4C13, SACK1F, CREB3L3, EXD1, RAD51D, H2AC4, TBX15, DNAJC5, MRGPRX3, NPBWR2, CASS4, NPEPPS, WDR11, ERG, ARHGAP19, LIN37, KCNJ15, CENPM, FBXW12, RABGGTA, LOC102724197, CCDC38, UBE2W, CFI, SMARCD2, STAT2, ADRA1B, RAET1G, LXN, RARRES1, RTF1, TCEA3, S100B, TCF3, CFB, NEDD4L, PRR30, ADHFE1, H1-3, H6PD, DCP2, SPTAN1, RSU1, MUC16, CAMP, GGTLC2, OPN1MW2, PPP3R2, SOX21, IL7, VGLL3
